Paper: PMC11626004
Gene lists read by software from the paper's tables and supplementary files (Rummagene). Names were converted to human gene symbols, whatever the organism studied; row order is not kept.

Column: mmc1.docx-5-geneName
Genes (275): A2M, ABCA3, ABCC3, ABI2, ABL2, ABLIM1, ACHE, ACTR1A, ACVR2B, ACVRL1, ADARB1, ADCY1, ADCY9, ADD2, ADNP, AGO1, AKAP11, AKIRIN1, ALDH3B2, ANGPTL2, ANO7, ANP32E, API5, ARHGAP33, ARHGAP35, ARHGDIA, ARMC1, ARRDC3, ASIC1, ATP11A, ATP11B, ATP2B4, ATP6V0E2, ATP8A1, B4GALT7, BABAM1, BCL10, BCL2L11, BCL2L2, BCL2L2-PABPN1, BCL6, BCL9L, BTBD2, BTBD9, BTN3A2, C1S, CALM1, CAPZB, CAVIN1, CBFA2T3, CC2D1B, CCM2, CCND1, CCNF, CCNL2, CD276, CD47, CD93, CDC42BPA, CDCA4, CDCP1, CDKN2A, CERCAM, CGA, CHD4, CHMP2B, CMTM4, COG8, CRMP1, CSNK1D, CTBP1, CYB5A, CYB5R5, CYTH3, DAB2, DCLK1, DGCR8, DHCR24, DNAJC16, DOT1L, DTYMK, DUS1L, DUSP3, DYRK2, EEF2, ELAVL3, ELOVL5, EPN2, ERBB2, ETS1, EVL, FADS1, FAM89A, FBXO31, FLNB, FLNC, FLRT2, FOXF1, FOXK1, FRAT2, FSTL3, FZD1, GALNT11, GANAB, GET1, GIPC1, GNA11, GOT1, GRIA2, GSR, HDAC4, HELZ, HIPK3, HMGA2, HMOX1, ICMT, IGF1R, INCENP, INSR, JAG1, JRK, JUN, KCNH2, KDM2A, KIF1A, KLHL21, KRT8, LAMB1, LASP1, LDLR, LINGO1, LIPA, LMTK2, LRFN1, LRRN1, MAFF, MANEAL, MAP1B, MAP2, MAP3K20, MAPK1, MARCKS, MBNL1, MDM2, MFN2, MNT, MOB2, MPZL1, MRPL27, MTR, MTUS1, MYD88, MYO9B, NBPF10, NBPF15, NDRG1, NDRG3, NDST1, NECTIN1, NFKBIZ, NIPAL1, NPLOC4, NPTXR, NR2F6, NRARP, NT5E, NTPCR, ODC1, ONECUT3, PABPN1, PCBD2, PDF, PDK1, PDPR, PDXK, PDZRN3, PHF13, PIP5K1C, PLA2G12A, PLOD3, POU2F2, PPAT, PROSER2, PRR14L, PSMD1, PSMD2, PTMA, PTPN11, PTTG1IP, RASD1, RBFOX2, RBM22, RBM38, RHBDF1, RIMKLB, RNF24, RNF34, RPL35, RPP25, RYR2, S100A4, SACM1L, SCARB2, SEC24C, SEC61A1, SEMA4C, SEMA6B, SEPTIN4, SERPINE1, SHROOM3, SIPA1L3, SLBP, SLC22A23, SLC23A2, SLC25A32, SLC38A1, SLC6A6, SLC6A8, SLC7A1, SMAD1, SMARCD2, SMIM13, SOX4, SPARC, SPRY1, SPTBN1, ST3GAL4, STAT3, STAU1, STAU2, STMN1, STRADA, STX16, SUPT16H, SYNCRIP, TFF1, TFRC, THSD4, TIMP2, TM9SF4, TMCC2, TMEM250, TMEM50A, TMSB10, TRIB2, TRIP11, TSPAN3, TSPAN5, TSPAN9, TTL, TTYH3, UBE2E1, UBE2L3, UBXN4, UCHL1, UNC13A, UPF1, USB1, VPS13C, VRK1, WDR5, WIPI1, WNT5A, WWC3, XPO6, YARS1, ZBED4, ZC3H4, ZHX3, ZKSCAN8, ZNF343, ZNF384, ZNF516, ZNF652, ZNF74
